Source: Rummagene, which extracts columns of genes from supplementary tables. Genes are given as human symbols even where the study used another organism, and not in the table's order.

Genes (6): ACE2, CD4, CD68, CD8A, MPO, PTPRC
Column: main.nxml--CORONARY
Caption: are summarized in Table 4 (COVID-19-positive patients), Table 5 (COVID-19-negative patients with cardiovascular diseases), **Table 6**  Influenza A cohort and immunohistological findings in endothelial cells. Immunohistological findings in endothelial cells (ACE2) and endothelial inflammatory cells (CD68, CD45, CD4, CD3, CD8, MPO, Caspase 3) (- negative, + mild positive, ++ moderate positive, +++ strong positive)ACE2CD68CD45CD4CD3CD8MPOCaspase 3ARTERIOLES/VENULESCAPILLARIESEPICARDIAL NERVES

Paper: PMC7808909
